Paper: PMC3775389
Gene lists read by software from the paper's tables and supplementary files (Rummagene). Names were converted to human gene symbols, whatever the organism studied; row order is not kept.

Column: mgg30001-0131-SD1.docx-3-Notes
Caption: strong correlations (≥0.80) between RBC, HB, and HCT as well as MCV and MCH (**Table S1**)
Genes (64): ABO, ACKR1, AK3, ALDH2, ANKRD30A, ARHGEF3, ATXN2, BAK1, BCL11A, BET1L, CCND2, CCND3, CD164, CD226, CDK6, CDT1, CFAP251, CITED2, CSF3, DNM3, EHD3, EPO, FAM234A, FBXO7, FNTB, G6PD, GALP, GCDH, GP1BA, HBB, HFE, HK1, IKZF1, JMJD1C, KIT, MMP25, MMP26, MYB, PIK3CG, PRKAG2, PRKCE, PTPN11, RBM38, RCL1, RTBDN, SH2B3, SIRPA, SLC12A7, SLC17A1, SLC17A3, SPTA1, TAB2, TAOK1, TERT, TFR2, TFRC, THRB, TMCC2, TMPRSS6, TPM1, TPM4, TRAFD1, TRIM58, TSHZ2
